Source: Rummagene, which extracts columns of genes from supplementary tables. Genes are given as human symbols even where the study used another organism, and not in the table's order.

Genes (5): AR DKK1 GAPDH IL6 VEGFA
Column: 41598_2025_Article_2581.nxml-Table_1-Gene

Paper: PMC12092586
